Paper: PMC8110245
Gene lists read by software from the paper's tables and supplementary files (Rummagene). Names were converted to human gene symbols, whatever the organism studied; row order is not kept.

Column: mmc2.xlsx-Tumour_Expression-Gene
Caption: See also Figure S2 and **Table S1**  Table S1. List of genes and associated sample information used for clustering, principal component, and gene set enrichment analyses, related to Figure 1
Genes (124): EYA1 RUBCNL AMBN HOXB2 SNCAIP PCK1 OTX2 HOXB5 RIPOR2 HOXC4 RBP1 IRX2 SLIT2 DLX1 HOXA1 CTH SCN9A IRX5 NR2E1 DLX6 PARP8 OTX1 RAB27B HOXB3 HOXD8 LRFN5 FOXG1 BCL11B RGS8 ELOVL2 OPCML GPD1 HOXC5 BEAN1 HOXA2 CPNE4 NRIP3 FOXN4 ADAMTS6 NPY CNTN4 JHY PCSK2 DMRTA2 EMX2 FZD7 IRX1 PLAG1 CYP39A1 DOCK10 TFAP2B LGI3 HS3ST1 INPP4B KIRREL3 SFRP2 SEMA3E MAGEA6 ALDH1L2 HOXD4 LAMP5 DLX5 RNF182 HOXB7 HSPB8 SP8 PKDCC HAS2 SYNE1 TAC3 MEOX2 DLX2 MAB21L2 HOXA4 PAX3 DOCK3 VEPH1 RNF175 CASQ1 SYNPR NFASC RIMS2 NKX2-1 HOXB8 SLC32A1 ZFHX4 NPNT MOXD1 GAD2 NTNG1 HOXB6 SOD3 VPS37B ZDHHC2 GNAL GABRA2 RASGRP1 MEGF11 MGARP APOD ACADL ROBO2 NPY5R EPHA3 GLIS1 HOXB4 HOXA6 KCNJ9 FAM162B CMYA5 CEMIP2 EYA2 AKNAD1 CLEC2B TRPC3 DLK1 PAWR FGFBP2 GSE1 NEDD4L ENC1 MAP7D2 PLPP4 ARX

Column: mmc2.xlsx-Tissue_Expression-Gene; mmc2.xlsx-Lines_Expression-Gene
Caption: See also Figure S2 and **Table S1**  Table S1. List of genes and associated sample information used for clustering, principal component, and gene set enrichment analyses, related to Figure 1
Genes (127): MAGEA6 JHY KIRREL3 ARX EPHA3 RUBCNL DLX5 MEGF11 MAP7D2 FGFBP2 FAM162B CASQ1 RIPOR2 GABRA2 HOXA6 TRPC3 EYA2 DOCK3 OTX1 GLIS1 CNTN4 HOXC4 HOXD3 BCL11B NRIP3 MOXD1 DLX6 DLX1 HOXD4 NPY5R HOXB5 GNAL HAS2 SLC32A1 VEPH1 SOD3 PAX3 HOXB4 KCNJ9 HOXB2 GPD1 LRFN5 DLX2 HOXB6 FZD8 IRX1 PKDCC EYA1 NPNT INPP4B RGS8 TFAP2B IRX2 FZD7 HOXB8 OTX2 CYP39A1 CPNE4 HOXB7 SYNPR PAWR HOXB3 ELOVL2 CLEC2B PARP8 ENC1 GAD2 SEMA3E NFASC FOXG1 HOXA1 LAMP5 NTNG1 LGI3 RIMS2 OPCML NKX2-1 NEDD4L DMRTA2 RASGRP1 CEMIP2 RNF175 SP8 BEAN1 CMYA5 SCN9A PLAG1 MEOX2 ACADL HOXC5 ROBO2 MAB21L2 EMX2 NPY ZDHHC2 DLK1 RAB27B DOCK10 RBP1 RNF182 APOD HSPB8 HS3ST1 FAM89A HOXD8 PLPP4 PCK1 VPS37B TAC3 AMBN GSE1 HOXA2 ZFHX4 PCSK2 SLIT2 FOXN4 SYNE1 SFRP2 AKNAD1 ADAMTS6 ALDH1L2 IRX5 HOXA4 NR2E1 CTH MGARP SNCAIP

Column: mmc3.xlsx-proteinGroups_imp-Gene_names; mmc3.xlsx-normalised-Gene_names; mmc3.xlsx-abs-Gene_names; mmc3.xlsx-WTvCTL-Gene_names; mmc3.xlsx-G34RvCTL-Gene_names; and 1 more
Caption: See also **Table S2**  Table S2. List of v5-H3.3 (WT and G34R) bound partners identified by IP-MS in patient cell lines pGBM002, related to Figure 6
Genes (256): EFCAB14 H2BC11 FARSB CIRBP S100A14 HSPD1 RPS17 XRCC5 LAMB2 RPS24 JUP RPS6 HNRNPD H3-7 RPS3 HNRNPM RBM3 LLPH RPL4 ENO1 RAVER1 FARSA HRNR SUPT16H CNOT2 RPL32 AZGP1 PARP1 MCM4 NUF2 RBM14 MRPL33 RPL5 HNRNPK EWSR1 NASP DNAJC9 KRT16 SRP9 NES RPL24 PROC RPS27A KHSRP MCM2 SUPT7L C11orf98 CDSN RPS15A GREB1L H1-2 RPS7 RPS14 MRPL57 DDX5 KRT2 IPO4 TUBB3 EPB41L5 STMN2 KRT10 TMSB4X RPL22 TGM1 HMGA1 DSC3 H3-3A RPS25 KRT17 LAMP1 PKP1 RPL18 RPL31 RPL10A SARNP PDIA4 FUS SLC25A5 H2BC21 RPL27 CALML5 SLC25A11 RPL29 KRT9 AHRR HSPB1 KPLCE RPL7A KRT6A ZNF831 RIPOR2 DNLZ MSN GNL3 NCCRP1 ANKRD26 EEF2 ALYREF HSP90AA1 FBL PDIA3 RPS13 PPIB SFPQ GSDMA KRT78 RPS19 TGM3 H2BC26 S100A8 RPL35 MRPS12 HNRNPU TAGLN2 IL36G KRT14 HMGB3 PHIP KRT1 LYZ CIT ATP5F1A GLIPR2 RPL37A HIRA DSG1 RPS29 MACROH2A1 THRAP3 LMNA SH3BGRL3 RPS8 RPL12 RPL23 NONO HP1BP3 CALD1 FLG2 RPL35A NOP16 RPS15 TOP2A RPL37 ATP5F1B ARG1 SBSN PSMA6 RPS5 TRRAP H2AC21 ALB H1-3 VIM SEC16A HSPA5 RPL14 RAN RPL27A PKM CTSD KRT5 H4C1 TOP1 CPA4 ECM1 WFDC12 ERH KRT6C HNRNPA3 IARS2 LMNB1 SSRP1 RPS16 RPL7 RPL38 RPL13 NUCKS1 RPL8 CAT MGP MYH9 GANAB ILF3 RPL15 DSP SLC25A3 RAB7A EEF1G DBT SERPINB12 HSP90AB1 CABIN1 RPL21 RPL34 RPS23 PGRMC1 ZMYND11 RPS20 RPS11 MCM7 HSP90B1 RPL30 DDX17 RPL11 ZNF22 RPS18 RPL23A HNRNPA0 RPL6 MCM6 TAF6L RERE H2AC7 DCD GFAP RPL3 UBR7 HPX GGCT HMGB2 RPL28 CNOT1 RPL19 PSMB6 IQGAP1 HNRNPA2B1 DSC1 RPS12 TRA2B KPRP CENPV CSTA KRT80 GAPDH PRDX1 RPS9 RPL36 MDK H1-4 CASP14 RPS2 MAPRE1 HNRNPC RPS3A RPL18A NUMA1 PHB2 RPL36AL XRCC6 H2AX FABP5 DAXX FLNA RPS4X NUCLEOLIN DHX9
